Paper: PMC3130354
Source: Rummagene, which extracts columns of genes from supplementary tables. Genes are given as human symbols even where the study used another organism, and not in the table's order.

Column: cmr-3-025.nxml--Molecular_target
Genes (5): PDGFRB KDR MUC1 EGFR VEGFA
